Paper: PMC11099241
Source: Rummagene, which extracts columns of genes from supplementary tables. Genes are given as human symbols even where the study used another organism, and not in the table's order.

Column: fphar-15-1378010.nxml-TABLE_1-Target_antigens
Genes (9): CD79B, TF, TNFRSF8, CD22, CD33, CD19, EGFR, TNFRSF17, ERBB2
